Paper: PMC9686921
Gene lists read by software from the paper's tables and supplementary files (Rummagene). Names were converted to human gene symbols, whatever the organism studied; row order is not kept.

Column: antioxidants-11-02147.nxml--Gene
Caption: gene, performing each reaction by triplicate. Specific primers for each gene amplification (showed in **Table 1**)  Primers used for specific gene expression quantification by qPCRNOX1ReverseNOX2NOX4NOX5SOD1SOD2CatalaseEZRMSNRDXE-selectinGAPDH
Genes (11): SELE RDX CYBB EZR GAPDH MSN NOX4 NOX5 SOD2 NOX1 SOD1
